Paper: PMC3943571
Source: Rummagene, which extracts columns of genes from supplementary tables. Genes are given as human symbols even where the study used another organism, and not in the table's order.

Column: v1.xml-Table_1-Affectedgene
Genes (8): RASA1, PIK3CA, HRAS, RAF1, SOS1, AKT1, PTPN11, KRAS
